Paper: PMC4595652
Source: Rummagene, which extracts columns of genes from supplementary tables. Genes are given as human symbols even where the study used another organism, and not in the table's order.

Column: fnagi-07-00190.nxml--Mutant_gene_s
Caption: Table **1**  Muscular dystrophies (MDs) in which deficits in satellite cell function have been implicated in disease pathologyDMDLMNACAPN3SGCGSGCASGCBSGCDTRIM32POMGNT1EMDChrom.4q35 D4Z4 contractionDMPKZNF9PABPN1COL6A1COL6A2COL6A3SEPN1
Genes (14): SGCD, CNBP, DMPK, DMD, SGCA, SGCB, SGCG, EMD, LMNA, SELENON, POMGNT1, PABPN1, TRIM32, CAPN3
